Paper: PMC5686184
Source: Rummagene, which extracts columns of genes from supplementary tables. Genes are given as human symbols even where the study used another organism, and not in the table's order.

Column: 41598_2017_15822_MOESM3_ESM.xlsx-pvalue-Right-tailed_P-value_of_TF_binding_motifs_in_eRNA_regions_compared_to_3_types_of_background_whole_genome_promoter_and_CpG_islands
Caption: we investigated the enrichment of TF binding motifs in eRNA regions (Tables S1 and **S2**)  Supplementary Table2
Genes (466): ZNF148, ZNF354C, NR6A1, SOX15, DMRT3, DMRT2, ETV6, FOXF1, IRF3, CEBPA, PHOX2A, MYCN, MEIS1, DLX5, IRF4, PAX2, SOX11, NKX6-2, FOSL2, MNX1, E2F3, FOXA3, DMRT1, JUNB, NANOG, HOXB6, ZNF217, MECP2, ZNF219, FOXH1, TGIF2, RARB, LHX5, ALX3, SREBF1, RFXANK, NKX2-1, ATOH1, PDX1, TF, NKX6-1, TFAP4, STAT5B, TCF3, HOXA3, ETV7, ZNF263, ZNF423, USF2, MYOG, RELA, NFIA, TLX2, PAX8, NR0B1, CHURC1, RXRA, PATZ1, BHLHE40, GLI1, MAX, HOXC5, HNF4G, HOXB5, PAX3, NFE2, TGIF1, IRF1, MAFF, EGR3, CREB1, POU3F3, HOXA10, HOXA1, NR2F6, NR5A2, HOXC12, PAX5, NR2F2, SREBF2, TEF, LMX1A, BARX1, BARHL1, TCF4, NFATC4, HAND1, TEAD1, TCF7L2, STAT2, TFAP2C, ERF, RFX5, LHX4, SIX1, SMAD5, CEBPG, RUNX3, HOXC10, ZIC2, GFI1B, SRY, EGR4, TBXT, POU2F2, TBX18, ARNT, XBP1, TBX5, DDIT3, JUND, REST, IRF2, ETS1, MEIS2, PHOX2B, HOXA2, MSX2, CDX2, E4F1, IRX2, CUX1, POU2F1, ZNF143, NFKB1, THRA, PKNOX1, FOSB, MAFA, HOXB9, PBX2, IRF9, DLX3, MYOD1, BACH2, MEOX1, NR1H4, SIX3, TCF7L1, ARID5B, JUN, EPAS1, RORB, DLX2, SOX21, ZBTB16, POU1F1, SHOX2, LHX3, PPARA, E2F2, FOXF2, BHLHE41, SOX8, E2F5, EGR2, BCL6, FLI1, POU3F1, EMX2, GTF2IRD1, FOXN1, NR4A1, RAX, SIX6, STAT1, HOXC9, NR2F1, RREB1, LEF1, STAT3, AHR, E2F6, IRF5, NFE2L3, FOSL1, ELF3, SMAD4, HOXA6, ATF5, REL, GABPB1, IRX6, EGR1, SOX10, SOX12, ESR2, ALX1, PRRX1, HMX1, TBP, NR4A2, PAX1, HOXC4, NFE2L2, TFEB, BRCA1, NR1I2, ZBTB33, HNF1B, PSMD12, VAX2, NFYA, FOXP3, NFE2L1, MSX1, ZBTB18, FOXO1, SATB1, NKX2-5, RFX4, PITX1, SIX4, ZNF333, RXRG, NFIL3, TFDP1, EBF3, NR2C2, SOX18, E2F1, BARHL2, ELF5, USF1, HOXA13, RARA, ZBTB6, PAX4, LTF, FOXO3, DMBX1, SPIB, SRF, IRF8, RFX2, HES1, ARID3A, TFCP2L1, NFATC1, MXD1, HOXD13, PROP1, ZIC1, NR1H2, HNF1A, SPI1, RBPJ, FOXJ2, ZNF350, IL6, HSF2, GATA1, E2F4, ESR1, RARG, ELF4, NFYB, IKZF2, CDX1, IRX4, STAT6, ATF3, SMAD3, IRF6, TFE3, ARNT2, OTX1, MECOM, GLI2, YY1, POU5F1, SMAD1, NR1H3, GFI1, FOXJ1, NKX3-2, ERG, FOXM1, RUNX1, IRF7, SMAD9, RORA, POU2F3, TBX22, CEBPB, IRX5, SP4, KLF12, PITX3, HLTF, MYF6, ATF1, GTF2A2, NR3C1, PURA, PPARD, DLX1, FOXL1, SP3, HOXC11, HIF1A, HOXA4, MTF1, BPTF, MAFB, PKNOX2, MEF2A, CEBPE, RUNX2, WT1, MAZ, HNF4A, NR2E3, NFKB2, TFF3, SOX3, NFIB, POU4F3, GATA2, SMAD2, ZNF628, GATA4, DBP, TAL1, STAT4, GZF1, NFYC, FOXI1, GCM1, SP1, KLF15, SOX4, MYF5, ESX1, ELK1, VDR, NEUROD1, GATA5, CEBPD, NKX2-2, EVX1, LMX1B, PBX3, TP73, TFAP2A, CDC5L, MZF1, TFCP2, FOS, HOXC13, TFAP2B, SIX2, POU5F1B, ASCL1, RFX1, MAFK, ATF6, HMGA1, GTF2I, PGR, GATA3, AR, NFATC2, CRX, BARX2, ZBTB7B, PRDM1, ONECUT1, GLI3, HOXD3, RXRB, TP53, MYBL2, NKX3-1, RFXAP, E2F7, ONECUT2, MEF2D, POU6F1, FOXG1, AIRE, PARP1, BACH1, FOXC1, ZFHX3, TAL2, HBP1, POU3F2, EN2, ISL1, PITX2, MYC, SOX9, HMGA2, NR5A1, FOXD3, ATF4, POU3F4, ZEB1, OTX2, NHLH1, ELK4, HSF1, ESRRA, ATF7, HLF, TCF12, LHX6, FOXA1, SMAD6, ATF2, IKZF1, PBX1, VSX2, THRB, GBX2, FOXA2, ZBTB7A, ZFX, SOX2, ESRRB, PAX6, ELF1, STAT5A, TP63, ELK3, ELF2, ETS2, POU4F1, DLX4, POU2AF1, EP300, NR1I3, HOXC8, MITF, NFATC3, HAND2, FOXO4, NFIC, EN1, KLF4, SOX5, SOX14, MAFG, SP2, MEIS3, TCF7, TFEC, MYB, RFX3, CTCF, TEAD2, GABPA, MXI1, SOX6, GATA6, LHX2, NRF1, MAF, ETV4, HIC1, PPARG, ALX4, CREM, HOXA9, SMAD7

Column: 41598_2017_15822_MOESM4_ESM.xlsx-eRNA_vs_poised-Log2_ratio_and_P-value_of_enrichment_of_TF_binding_motifs_within_eRNAs_relative_to_poised_enhancers
Caption: expectations. Furthermore, eRNA regions were enriched for these motifs compared with weakly-transcribed enhancers (Table **S3**)  Supplementary Table3
Genes (465): ISL1, NEUROD1, LHX3, CRX, BPTF, OTX1, IRF8, MAZ, POU5F1, NFATC2, BHLHE41, VAX2, HOXB6, GTF2I, WT1, CDX2, ZEB1, LHX5, BARHL1, ETV4, MEIS3, NR2F1, GATA6, PAX2, TP73, GTF2A2, RBPJ, RFX1, SHOX2, ELK1, NFE2L2, IRF5, RORA, HOXC11, E2F6, SMAD6, NFIL3, BACH1, HNF1B, TFEB, PGR, SIX1, TEAD1, RELA, TFE3, STAT1, PSMD12, SP4, IRF4, TCF3, SMAD1, ZNF217, NR2E3, CEBPD, BRCA1, TAL2, HOXC13, FOXL1, NR2C2, HOXA6, SPI1, HSF2, ESR1, HOXC9, SOX12, SATB1, SOX10, DMBX1, EBF3, MYBL2, CUX1, LHX4, NR1I3, NR4A2, HOXC12, PBX2, HOXA4, VSX2, ZNF350, ZNF143, SMAD2, ALX1, BHLHE40, NR1I2, FOXA3, FOXF2, CDX1, HOXC5, LTF, TBP, SRF, PBX1, ESR2, ZNF333, SOX4, ALX4, GFI1B, TBXT, SOX2, ZBTB18, ZBTB33, NFATC1, MAF, FOXJ1, ELF3, SOX8, MSX2, FOXO3, CTCF, PITX3, NR6A1, SMAD7, PAX3, HOXD3, SIX3, BARX1, NFIA, GABPB1, REST, RUNX1, FOSL1, HOXA3, RAX, HOXA10, DBP, ZIC1, ZBTB16, CEBPB, MITF, HLF, HNF4A, NFYC, DLX2, HMGA1, CEBPA, EP300, GZF1, HOXC4, EPAS1, ARID3A, IRF1, TFF3, EGR2, ETS2, LHX6, GATA4, GLI2, FOXA2, LEF1, GATA1, FLI1, ZNF148, SMAD4, E2F3, POU6F1, NFE2L3, POU3F1, SOX14, SP1, ZFHX3, POU2F1, TCF7L2, CDC5L, POU2F3, ARID5B, GLI1, HAND2, DMRT3, DDIT3, POU1F1, POU3F4, HOXA1, RFX2, NR1H4, SP2, DLX4, ELF2, HOXD13, SOX6, HSF1, NFIC, GBX2, PKNOX1, MYC, FOXM1, PHOX2B, PROP1, LMX1A, POU2AF1, RFX5, HOXC8, IRF6, RREB1, HIC1, ARNT2, SOX3, FOXI1, ZBTB6, PITX2, ELF5, E2F7, SP3, GCM1, ETS1, POU3F2, ALX3, GATA2, BCL6, NR0B1, PATZ1, THRB, AIRE, NFKB1, POU2F2, CEBPG, E2F2, TFAP4, PPARA, ATF3, PRDM1, PRRX1, POU5F1B, MEIS2, PPARD, E2F4, NKX3-2, PDX1, IRX5, ZIC2, BARHL2, IRX2, HOXA2, DLX5, FOXF1, NKX2-5, ATF2, ATF1, RARB, PAX4, TFAP2A, SRY, HBP1, SOX21, MEIS1, ATF4, TLX2, RFXANK, ELF1, PAX5, IKZF1, KLF15, MECOM, RORB, TFCP2, FOXD3, PAX1, MAX, HOXB5, ETV7, GATA3, STAT2, ATF5, MXI1, HOXB9, IRF7, STAT4, PPARG, SOX18, YY1, NFE2, E4F1, EGR1, ZBTB7A, CHURC1, TBX5, PURA, HOXA9, TFAP2B, TP63, NHLH1, STAT3, AR, NKX2-2, IRX4, XBP1, OTX2, FOXO4, NR1H2, ELK4, DMRT2, DLX3, ONECUT2, BACH2, ERF, JUND, NFKB2, RARA, NR5A2, MXD1, SOX11, PITX1, NFYB, EN1, PKNOX2, ATF7, HNF4G, STAT5B, GTF2IRD1, HIF1A, STAT6, ATOH1, MAFA, TEAD2, MYF5, RUNX3, FOXC1, SIX2, NR2F6, HOXA13, TFCP2L1, IKZF2, TBX22, NKX6-1, FOXG1, NR5A1, TGIF1, KLF4, SMAD9, TCF12, PHOX2A, SIX4, PARP1, E2F1, MAFK, VDR, REL, ESX1, ATF6, NR1H3, PAX8, MYCN, ETV6, HNF1A, NKX2-1, TCF7, SOX9, FOXP3, FOXJ2, IL6, MZF1, SOX5, TGIF2, THRA, TEF, TFDP1, ESRRB, ZNF263, NFE2L1, TAL1, GLI3, TP53, MTF1, SIX6, NFIB, POU3F3, SREBF2, CEBPE, USF1, EMX2, HAND1, MSX1, FOSB, SMAD5, ARNT, RFX4, NRF1, PBX3, ZNF354C, RXRA, RXRG, NKX3-1, EVX1, RFX3, MNX1, USF2, MEOX1, NR3C1, TCF4, JUN, TF, RFXAP, FOXO1, ELK3, ZFX, SMAD3, HLTF, MYOD1, RUNX2, IRF9, RXRB, NFYA, MAFF, FOS, MEF2D, ZNF219, POU4F1, DMRT1, NKX6-2, NR2F2, TBX18, GATA5, HES1, HMGA2, SPIB, EGR3, SOX15, ASCL1, E2F5, RARG, ERG, LMX1B, CREM, FOXN1, FOXH1, EGR4, ZNF423, DLX1, MYF6, EN2, ZNF628, SREBF1, ZBTB7B, LHX2, FOSL2, FOXA1, KLF12, TFEC, IRX6, MEF2A, MYOG, ELF4, TFAP2C, CREB1, GABPA, AHR, ESRRA, NFATC4, MECP2, MAFG, GFI1, ONECUT1, IRF3, NFATC3, IRF2, NR4A1, STAT5A, MYB, POU4F3, BARX2, HMX1, MAFB, HOXC10, TCF7L1, JUNB, PAX6
